Paper: PMC13639371
Gene lists read by software from the paper's tables and supplementary files (Rummagene). Names were converted to human gene symbols, whatever the organism studied; row order is not kept.

Column: lqag117_supplemental_file.pdf-29-Unnamed_1
Genes (24): ATXN2, ATXN3, NOP56, HTT, ATXN1, AR, PPP2R2B, ATXN7, FGF14, BEAN1, THAP11, ATN1, RFC1, CNBP, ZFHX3, DMPK, LRP12, TBP, CACNA1A, CSTB, FXN, DAB1, ATXN10, FMR1

Column: lqag117_supplemental_file.pdf-29-Unnamed_3
Genes (18): TBP, FGF14, TWNK, ATXN3, FMR1, CNBP, ALS2, DAB1, PPP2R2B, ATXN10, ATN1, NOP56, ATXN7, RFC1, CACNA1A, HTT, ATXN1, DMPK

Column: lqag117_supplemental_file.pdf-30-Unnamed_1
Genes (20): DAB1, THAP1, FGF14, HTT, USF3, ATN1, AR, BEAN1, VEZF1, CSTB, DMPK, FMR1, FXN, CAPN6, TBP, LRP12, ZFHX3, RFC1, CNBP, NOP56

Column: lqag117_supplemental_file.pdf-30-Unnamed_3
Genes (18): FGF14, NOP56, XK, CACNA1A, HTT, ATXN7, ATXN10, PPP2R2B, TWNK, ALS2, TBP, ATN1, FMR1, ATXN1, DMPK, DAB1, ATXN3, CNBP

Column: lqag117_supplemental_file.pdf-46-Unnamed_1
Genes (9): RFC1, LRP12, FGF14, FXN, AR, TBP, CNBP, FMR1, DMPK

Column: lqag117_supplemental_file.pdf-47-DAB1
Genes (8): ATXN10, ATN1, PPP2R2B, CSTB, THAP11, BEAN1, HTT, ZFHX3
